Paper: PMC10711468
Source: Rummagene, which extracts columns of genes from supplementary tables. Genes are given as human symbols even where the study used another organism, and not in the table's order.

Column: main.nxml--Genes_name
Caption: is closely related to the increase in nutrient absorption. The results, as shown in **Table 7**  Effects of LPS-ZG7 on relative expression of transport channels genes in small intestine mucosa of Muscovy ducksAQP2AQP3AQP10SGLT-1PepT1
Genes (5): AQP10 AQP2 AQP3 SLC5A1 TJP1
